Paper: PMC5226591
Gene lists read by software from the paper's tables and supplementary files (Rummagene). Names were converted to human gene symbols, whatever the organism studied; row order is not kept.

Column: oncotarget-07-50401.nxml--Gene_Name
Caption: light cycler version 3.5 (Roche, USA). PCR amplification has conducted with the following conditions: **1**  Primer sequences used for Real-time PCRβ-cateninc-MycWNT1WNT3aWNT5aWNT7aWNT7bDKK1FZD1FZD2FZD10GAPDH
Genes (7): FZD1, GAPDH, MYC, WNT1, FZD10, DKK1, FZD2
